Gene lists read by software from the paper's tables and supplementary files (Rummagene). Names were converted to human gene symbols, whatever the organism studied; row order is not kept.

Genes (676): LRP1, SNU13, CAD, TRIM25, HDGF, KPNB1, CLNS1A, RNH1, NEDD8, CELF1, GSN, PAIP1, UTP11, GMPS, NCOA7, DUT, AZGP1, TFAM, MARCKS, TRA2A, HDAC1, TXNDC12, HSPD1, SRSF6, CA8, RPL13, RPL7, NPM3, FTO, GATAD2A, SUSD5, MTPN, TBCB, ALB, YWHAZ, FBXO22, MDH2, OTUB2, PRDX1, IARS1, ENO1, CFL1, RNPS1, NOP2, RPS23, RPS11, PRDX3, CPPED1, ACTB, PPIL4, VDAC3, CDK7, SLC3A2, PPA1, NUDC, RPLP2, SBDS, PKM, PA2G4, AGK, CLCC1, GPX1, SET, SEPTIN9, FZD2, TRIM28, GART, PRPF19, PPP2R1A, AHNAK, CIAPIN1, KHDRBS1, MARS1, KRT78, PHF5A, JPT2, FN3KRP, ARL6IP4, DDX39B, HNRNPR, CAPRIN1, H3-7, ACTC1, CCS, TUFM, FLG2, ATP6V1A, UPF3B, HSPA14, ABRAXAS2, GSTP1, TXLNA, ELAVL1, RANBP1, CALM1, FAT2, TSFM, FKBP1A, HLA-C, H1-0, HNRNPA1, PTBP1, TXLNG, UBE2D3, STAU1, NOP56, STIP1, PPP1CB, SRP9, LPCAT1, THOP1, PSMD9, KIRREL2, GRB2, CCT3, CAPZA2, GYS1, RPS20, MLST8, GLOD4, NIP7, RNPEP, KRT15, SEC22B, PCCA, RPS12, RPL34, RUVBL1, NPEPPS, SMN1, KRT6A, JUP, HMGB1, RSL1D1, HNRNPH1, ST13, GAR1, ADAR, SRSF2, PRMT3, HCFC1, FAU, GRWD1, NIPSNAP2, THUMPD3, CPNE3, WDR18, RBBP7, RLIG1, RCC2, RNF126, TRA2B, ARHGDIA, VPS26A, BLMH, EIF4A1, HBD, HNRNPM, CMBL, TPM3, MOCS2, NPM1, GSTM3, LARS1, SLC25A5, PABPC4, FLYWCH2, GLT8D1, PPP2R2A, PSMG1, STAM, TUBA1B, RPS6, GSPT1, PTPN11, RPL11, CALML5, VDAC2, CPNE1, LRRFIP1, KRT73, MIA3, EIF3G, ZFYVE16, PGK1, PITHD1, TCP1, SFN, HNRNPU, SRRM2, RPN1, RPS4X, PCBP2, NUCLEOLIN, PCCB, EEF1A2, MAP1B, NONO, SMOC1, PDHA1, CCT6A, RBBP4, DSP, ABCE1, GRPEL1, PRMT1, NME2, CDH2, DCAF7, AARS1, PPAT, FSCN1, COPB1, PPM1G, CS, RPL24, SRSF10, PHF6, H3C1, MRPL10, BOLA2, YWHAG, DHX9, CTSD, ABI1, EDF1, ACACB, ADA, EIF3D, RAB5C, MAPK1IP1L, ALDOA, LARP4, XRCC5, MCM5, RYR1, GHDC, UBAP2, SUPT16H, GNB1L, RAB10, CHORDC1, ADSS2, PARK7, AHCY, HSPA5, RPS16, TOLLIP, EIF2S1, ZC3HAV1, PEF1, EPRS1, KRT1, ZCCHC17, ARG1, LARP1, PARP1, HNRNPK, THOC3, RPS19, QARS1, SNRPD3, DYNLL1, TTLL12, ECE1, RAE1, FXR1, CDKN2A, ZNF326, SMAP1, MTCH2, GMDS, LANCL1, CASP14, CCT5, KEAP1, SND1, LSM12, OTUB1, SRP19, BRIX1, RUVBL2, EIF4A3, PPIA, FLNA, ERO1A, AK2, PPP5C, RARS1, C8orf33, GAPDH, RPS25, CACYBP, PCMT1, UQCRC1, SRP14, SRSF1, BPNT1, LYZ, PHGDH, BZW1, RPS2, CBX3, PSME3IP1, MCCC2, SF3B3, TUBB4B, RPS14, RBMX, YWHAQ, SEC24C, EGLN1, LMNB1, DFFA, PC, KRT6B, RPL30, TLK2, SREK1IP1, TTC1, PFN2, CSN3, SUCLG1, RPS15A, TAGLN2, ISOC1, RACK1, PPIB, H4C1, ACLY, ATG4B, MCCC1, HSP90AB1, PFAS, VRK1, KRT12, HNRNPAB, PRDX5, HNRNPD, SERPINB12, ATOX1, UFC1, PDE12, EIF6, PLEC, DBN1, ANP32E, BAG4, ATP6V1B2, SPATA2, RAN, H2AC11, TCOF1, PLS3, TUBB2A, HNRNPF, WDR43, RPL10A, LDHA, TTC4, EEF2, PRKDC, FKBP3, ATP5PO, KRT5, ATP2A2, SERPINB6, CLTC, PDIA3, TARDBP, CASP6, RPS8, SUB1, PFN1, RPS28, HSP90B1, RPS3, RPL4, TXNL1, SMNDC1, USP5, SYNRG, RRS1, MARCKSL1, SNX1, BCAT1, TPT1, FUS, HNRNPA3, RPL14, IDE, RIOK3, SRSF3, NXF1, EEF1G, RPL29, CSTF1, HADHA, RPL18, LANCL2, AARS2, ALDH18A1, SKP1, IGF2BP1, RPL23, EIF3K, ATP5F1A, TPM4, WASHC2A, PAAF1, RPLP1, NOP58, IBA57, GGCT, FKBP8, DSC3, VBP1, HEXIM1, SRRM1, ITPA, RAB18, FZD7, CCT8, RPS27, KRT9, CAPZB, PALLD, CCT2, PLPBP, ILF3, PTER, LUC7L2, G6PD, POLR2I, TGM3, RPL27A, SAFB, SUGT1, DDX17, GSR, NKRF, NACA, RPL28, CCT7, MINDY3, RPLP0, DNAJC7, RPL19, UCHL1, GPX4, TMSB15A, PSMA4, CAT, DNMT1, DDX19A, SLC25A6, TPI1, SRPRB, KRT2, PRDX4, RPS21, ANXA2, PKP1, CLPX, CRKL, MIF, PCBP1, SYTL4, HRNR, DSG2, HSPA9, MTA2, CKB, LOC102724594, RBM14, PRDX2, ACO2, UBE2I, HCCS, DAP3, NCAPH, UBE2M, FARSB, SNRNP200, VTN, TRAP1, PRDX6, UTP14A, DIS3, DCD, C1orf35, LUC7L3, RPL17, IAH1, IARS2, SPART, DARS1, ATP6V1G1, CSRP2, BUB3, NUMA1, FLG, TUBB, EIF5A, HNRNPA2B1, EIF4EBP2, DCTPP1, PMPCB, NRDC, RPL21, IGF2R, ACYP2, NME1, AAAS, RPL36AL, EIF4A2, UBA6, LAMTOR5, RPS19BP1, DDX5, KRT14, FASN, BCLAF1, SYAP1, KHSRP, MTHFD1, HMGCL, RPL15, MAP7D2, ACOT7, GNAS, NUBP1, RPL6, ARGLU1, HLCS, ZNF207, P4HB, MSRB2, IRS4, TXNDC5, PHB1, MAT2A, WBP2, ATP1A1, PEPD, EEF1A1, ABCF2, TXN, CCT4, MYL6, CPOX, PDCD6IP, FARSA, FABP5, PDHB, STRAP, RPL36A, MAP4, BRCC3, SRSF7, PGLS, DHX15, HADHB, NASP, RPL7A, PPA2, UBA1, RAB1A, LDHB, RPL10, ARF3, VIM, KRT27, HSPB1, ACTR2, GATD1, XRN1, CSN2, DSG1, RPL22, UBE2V1, CTTN, EIF4E, PSMD4, H1-4, NSUN2, HSPA1A, KRT16, NHP2, HSPA4L, FLNB, CSN1S1, RPS26, KRT10, CCNB1, ATAD3B, TBCE, AAMDC, HPRT1, CDSN, HSP90AA1, EZR, JHY, COX17, HSPH1, GTF3C1, MAVS, DSC1, HSD17B10, TRIP13, NDRG1, KRT17, SNX9, DDX21, ACP1, KRT8, SLC7A5, PSMD10, KPLCE, DDX3X, MKI67, CSTB, EEF1B2, MYO6, MATR3, RBM39, ACACA, RTF2, GNB1, POLR1F, FBL, XRN2, IPO11, PAICS, SLC25A3, PDIA6, EIF4EBP1, RPL8, MDH1, RPL18A, RCC1, SSR4, H2BC12, NTPCR, RPL12, H1-2, HNRNPL, HAT1, C1QBP, SRSF9, H1-3, SYNCRIP, RBM4B, CTBP2, RPS3A, KPRP, WRAP73, QTRT2, APBB1, AAGAB, ADI1, PPP2CB, LALBA, ACTR3, CLINT1, ATXN2L, TIMM50, DSC2, HBA1, HSPA8, SERBP1, KRT80, EIF3F, PRRC2C, ZNF507, UBB
Column: mbio.03336-24-s0002.xlsx-SAINT-PreyGene

Genes (998): WDFY1, ANP32B, RPL9, FCHSD1, PTPN1, MIF, NIBAN1, TPT1, KEAP1, PCCB, TPM4, LDHA, NOSIP, PLP2, PRRC2C, THSD4, MXRA5, MYL12B, TCP1, JUP, ZNF185, TPI1, EMD, GGCT, ACTA2, COPA, SNX9, EEF1G, GSTP1, COL1A2, KARS1, KRT77, RPS23, MAP1A, ALDH18A1, EIF3H, CAV1, KANK2, VARS1, H3C1, PPL, PPP2CB, LRRC15, ANXA1, RPL12, MYH10, KRT23, GSN, STAT1, ARF6, SMTN, ARPC1B, SMR3B, HSPA1A, NEXN, PSMA6, COL1A1, HSP90AA1, PITRM1, HNRNPL, KRT78, FILIP1L, VDAC1, GSPT1, SLC16A3, RNF126, PDIA5, PRDX1, TRIP6, LGALS1, ACTR3, TXNDC12, S100A16, TUBB4B, LTBP1, PDHA1, IVL, RPL10A, IFI16, WRAP73, PRSS3, DHX15, CRKL, KRT13, HBB, IARS2, PBXIP1, LSM12, CSRP1, ARHGDIB, DDX3X, PLAT, SRSF6, PGLS, RPTN, PDLIM5, NUCB1, HSPA5, COMT, DHX9, SKP1, OXCT1, MTSS2, FARP1, IGFBP5, RACK1, SERPINF1, ILK, DYNC1H1, APOA2, ETFB, FAM120A, RPL28, LETM1, FBLN5, TMEM176A, LARS1, PLPBP, ALDH9A1, PPP2R2A, WFS1, BCAP31, VBP1, CAMK2D, FXR1, CSRP2, ALB, HCCS, SERPINB8, TRIM29, LRPPRC, SUCLG2, ANXA11, LUM, CD248, ENAH, FLNA, FZD7, PPA1, RPL8, VWA5A, RPS3A, SRSF3, TOR1AIP2, SEPTIN9, RPL5, RPL18, LIMCH1, LIMS1, EMILIN1, LANCL1, CSTA, TCHH, CCT3, RPL30, KRT17, PLS3, TXNIP, CTSB, RPL6, PC, SEC24C, TTC1, SNRPD3, SLC25A3, CDC50A, ARHGDIA, PKM, HRNR, ADAR, PAICS, IGFBP7, CLTB, GDI2, SUCLG1, UBB, MAVS, ADI1, LACTB, CAPN2, NFKB2, RNPEP, TGOLN2, RPL36AL, PSMC4, ITIH2, MACF1, MYO1B, SELENBP1, RPS11, CNNM2, COX17, P4HB, CNN2, CAPN1, LACRT, ACTN1, HSPD1, RPS20, GPX8, SND1, PURB, FKBP8, HSDL2, PDCD6IP, S100A11, STOM, UBE2V1, USP5, SLC25A6, UQCRC1, KRT71, ATP2A2, ALDOA, EHD2, MRC2, FGF2, PCK2, CTSC, POLR2I, RECQL, PCBP2, RAB1A, PSMD4, EIF2S1, VCP, MVP, CLTC, RECK, HSP90AB1, LUC7L3, HNRNPM, HLCS, FLNB, PRDX2, VIM, AHNAK, RAE1, LSM14A, VASP, LYZ, PICALM, PMPCB, PSMD9, FZD1, PDIA3, LRRFIP1, A2M, ACAD8, GLRX, RBBP7, RBPMS, AHCY, DAB2, RPL23, DLAT, DSC3, HNRNPDL, NCCRP1, TXN, PTPN12, MAPK1IP1L, ZNF326, ATP6V1B2, ACSL1, RTCB, TGFBI, NEK9, S100A7, H1-5, PRNP, FMR1, NHERF2, ADRM1, SERPINE2, PDIA6, VDAC3, PGAM1, CSTF1, CLIC1, TREX2, ARPC1A, FLG, CALML5, RNF214, CBR1, SERPINB12, DPYSL3, ATP2B4, ZNF207, DDAH2, NUDC, EZR, SQOR, PHLDB1, PHF5A, RPLP2, LGALS7, SEC23A, SCRN1, TPPP3, STAT3, RCC2, FDXR, APRT, TUBB, LGALS3, NUMB, MOCS2, HPRT1, FGB, CAST, YWHAB, NDUFA10, ANXA2, BCLAF1, PRPF38B, CAPNS1, ENG, DYNLL1, PFKP, PALLD, DMKN, PAG1, ATXN2, DDX5, FHL3, LRP1, APOD, NONO, CCT8, RPLP1, PPP1R18, SLC2A1, CSN1S1, EEF1D, NRDC, EVPL, AZGP1, ZGRF1, SH3BGRL3, IGF2R, CRCT1, ST13, VCL, ACACB, PKP3, LTF, LAMA4, HK1, LCN1, PPIB, COL6A2, XRCC5, LMNA, ETHE1, SRSF1, PAWR, STON1, C1QBP, TUBA4A, PRPS1L1, FN1, ATP5PO, COL12A1, PAIP1, EIF2AK2, FKBP10, TYMP, PIGR, KRT19, TNXB, ACADM, GLS, ERH, STIP1, YWHAZ, KIRREL2, CSTB, SUB1, SBDS, MXRA7, WARS1, DBI, ISOC1, CDC42, UBE2I, SGCE, TGM3, RPL15, TRIM25, H1-2, CALD1, PFN1, BPNT1, SERPINB1, RPS15A, ALDOC, KRT6B, DCD, UQCRC2, HIP1R, NUMA1, POTEI, ATP6V1G1, FZD2, STRAP, CPNE1, ROR1, KRT10, KRT85, INF2, PTBP1, LANCL2, IARS1, KHSRP, RNH1, BLMH, CKAP4, ATP5MF, NDUFV1, RPL10, RPLP0, VAPB, C1orf198, CBX3, P3H1, GSDMA, ADH5, CARHSP1, PLEKHA5, MYH14, RPL19, GATD1, SEC24B, EIF4EBP1, RPL34, ECM1, PFN2, MDH1, GANAB, HNRNPD, MYH9, TNS3, DCN, DSP, MOXD1, ZCCHC17, CORO1C, PNP, EGFR, ASPH, ACOT2, ERO1A, VTN, RAB7A, CALM1, PRDX4, APOC3, CASP14, RUVBL1, PDLIM7, HNRNPAB, PPIL1, TRIM28, MCAM, DHX32, PPIA, SCGB2A2, RIOK3, MT-CO2, BHLHE40, THOP1, PGM3, RPS16, PRDX6, VASN, ELOC, TOP1, SERPINB2, ACTR2, CCT4, EIF4EBP2, YWHAH, VDAC2, CD44, PA2G4, SP100, OPTN, MUCL1, RPL13, CSN3, PMM2, PXN, KPNB1, CTBP1, RPL36A, TNC, DCAF7, GPC4, ACO2, S100A6, LONP1, TALDO1, CLCC1, SRSF2, TGM5, RPN1, MTCH2, BUB3, GNB1, GBE1, GCLM, DGUOK, CNN1, LALBA, PABPC1, PPP1CB, FHL2, THY1, FN3KRP, KRT14, ATAD3B, TRIOBP, HMOX1, YME1L1, HCFC1, SNAP23, ANLN, SUMF1, S100A8, KRT34, KRT12, PDLIM4, YWHAE, PTPN11, ITIH3, TARDBP, SERPINH1, AKR1C1, RAP1B, CNOT12, PRKAR2A, CD99, H2AC11, THOC3, LMO7, ARG1, RPS26, EEF1A1, ALDH6A1, HADHA, HDGF, ANTXR1, COL14A1, DSC1, DUT, SQSTM1, PSMD2, CS, PLIN3, CST1, CALR, MSRB2, RPL17, MTHFD1L, KRT5, RAB18, RAN, ACYP2, ASPRV1, MYO1C, DSTN, RGN, GNAI2, SERPINB13, TKT, IGF2BP3, C4A, GLOD4, ITGA1, GOPC, COL6A1, ANO1, ACACA, RPL27A, FTO, CCS, RTN3, ANXA5, FBN2, QSOX1, HSD17B10, CEMIP, KRT80, POF1B, BAG2, EPPK1, ECHS1, PRDX3, ATP5F1A, PALM2AKAP2, SNX1, HNRNPH2, CAPZA1, NME2, PTGES3, RPL22, SUCLA2, PSMB4, HSPB1, MGMT, PRR4, GSTM3, VPS26B, RBPJ, VAPA, PPP2R1A, OGN, RPS8, PGK1, QARS1, SLC1A5, GSTK1, SERPINB5, CAPZB, RPS2, ATP1A1, PRKACA, COL3A1, CALML3, SDHA, PARK7, HSPA2, VAT1, CHSY1, WDR18, FSCN1, RAC2, SRPRB, SLC4A4, RPS21, RAB10, EIF5A, DSC2, CDH11, H2BC12, IVNS1ABP, PDHB, S100A14, MYLK, TMSB4X, EIF4A1, ELAVL1, SSR4, LRRC59, KHDRBS1, PML, DARS1, LUZP1, CANX, RPL21, FASN, SBSN, FNDC3B, OAT, LYPLA1, CCT6A, FHL1, SYNCRIP, TPM3, ARPC3, CUX1, CPA4, ACTN4, RPS14, YWHAQ, FLYWCH2, PEF1, FLNC, CMBL, RRM2B, ADSS2, PCCA, FUS, LASP1, ZYX, ACOT9, CPOX, SRSF10, DNPEP, ACOT7, DDOST, RRBP1, SPATS2L, PEBP1, PPA2, CNN3, TMED7, SRP19, MATR3, ACTG1, FBLIM1, EIF6, SH2D4A, TRA2B, KRT4, TUBB6, MCCC2, RPS9, ASS1, EEA1, HLA-C, ALDH2, TOMM70, MTPN, CARS2, RBMS1, HNRNPA3, SERPINE1, UBE2N, KCNQ1, AK1, TMEM119, TLN1, HLA-B, PRDX5, RTN4, ACAT1, IDH3A, EIF3I, H4C1, CSN2, HNRNPA2B1, NOP58, S100A9, TFRC, GSR, HBA1, LAMTOR5, SERPINB6, C1orf174, PLOD2, UBAP2, PSMB6, CPNE3, SRSF7, IAH1, DSG3, KRT72, PPM1G, CNP, DBN1, RPS12, NPM1, WDR1, CTSD, BCAT1, SNX18, HNRNPUL2, TGM2, PLEC, SLURP2, SRRM2, MYOF, MAP4, ARF4, ETFA, ARHGEF17, PCYT1A, AKAP12, ACTB, RPL24, PHYHD1, KRT9, LDHB, KRT6A, ALDH1L2, EIF2S3, MYL6, MAT2A, DMBT1, KRT16, CAPG, KRT33B, GNAS, TP53BP1, HNRNPU, HNRNPF, TAGLN, SCP2, TUBB3, AZI2, TCOF1, BLM, SACK1H, RPL29, CPPED1, RPS27L, HSPH1, TNFRSF10B, CTSZ, MARCKS, RAB13, DSG1, TUBA1B, PKIG, GAPDH, IDH3B, G6PD, HNRNPK, CRYBG1, SRP14, DAP3, AKR1B15, LORICRIN, NPM3, TSG101, H3-7, EFNB1, THBS1, RPSA, HSPG2, OPRPN, TUFM, DDX17, TGFB1I1, HNRNPA1, CDSN, PPIL4, RAB21, GMPS, RFTN1, EPB41L2, UBE2D3, LPP, EIF3F, ERP44, ATP6V1A, KPRP, ILF3, PDGFRB, TXNDC5, IDH2, RARS1, EPRS1, BKGD, RPS3, IL36RN, MCCC1, FABP5, HMGCL, CDH2, LOC102724594, YES1, KRT33A, HLA-A, RPL7A, SH3GL1, GLUD1, HSPA8, SFN, KRT83, VCAM1, NUBP1, PEX19, CYB5R3, H1-4, SPTBN2, FERMT2, DPYSL2, YWHAG, TNS1, CAT, CCDC50, RBM14, RBMX, HP1BP3, CHORDC1, TSFM, LAMP1, IDE, PCMT1, TPP2, SLC25A5, PRMT1, KRT1, RPS5, EEF2, DAPK3, WDR45B, BPIFA1, RPL18A, GLG1, SHMT2, IDH1, TWF2, RPL14, NES, GPX1, ACADVL, CNTNAP1, FLG2, KRT3, MSN, SEPTIN7, RAB5C, HSP90B1, ALOX12B, S100A4, BORCS6, GSTO1, SEPTIN8, TUBB2A, SELENOM, SEC22B, FAM25A, RAPGEF4, NNMT, DECR1, PPP5C, LIMA1, OTUB1, COL6A3, EIF3D, HADHB, PRPF19, FBLN1, SH3GLB1, COPB1, ITGB1, APOA1, GAS6, ENO1, UCHL1, LBH, RNASE7, MAP1B, TES, SNU13, UBA1, PDIA4, CCT5, PHGDH, IL36G, HNRNPLL, PDLIM1, NDRG1, CAP1, RPS4X, TAGLN2, PKP1, HSPA9, SERBP1, EEF1B2, NME1, PTK7, CST6, ADH1B, DBNL, CLIC4, SGCD, CCT7, NECTIN2, RAB5A, RAB11A, RAB2A, PCBP1, ATAD3A, GPD2, ANXA6, PEPD, CFL1, TXNL1, PLD3, BOLA2, SERPINB3, ACAD9, KRT2, RPS6, PGD, HDLBP, CAPZA2, RPL38, ADAMTS1, CCT2, SLC39A7, TGM1, RUFY1, ZC3HAV1, RPS28, MLST8, STT3B, BTN2A1, SPCS2, RPL11, RPL4, CTTN
Column: mbio.03336-24-s0003.xlsx-SAINT-PreyGene

Genes (1233): SLITRK6, RBM25, RPS21, NOTCH2, ADA, PDIA3, PSMC6, CEP170, RBBP6, PTBP1, CIP2A, PDAP1, ZNF519, SNX1, ATRIP, RPS28, IGF2BP3, RCC2, CCT3, MCM5, CDCA7, DOCK4, POF1B, KRT78, ALDH9A1, TNFRSF10B, SUPT5H, RBBP7, SMARCD3, EIF2B3, PNISR, EIF5B, MSN, ASF1B, ARHGEF12, TPT1, RPL36AL, SCRIB, KNTC1, NSD1, RPS8, CTSB, LARS1, KANK1, RRP15, PRMT1, PLAA, ZFR, BRCA1, ALDH1A3, PCDHB8, PPIA, TCP1, NME2, CKAP2, RPL7, AATF, FBL, ZNF8, PHIP, FLNB, DMBT1, DHX58, ART3, SRP14, HNRNPD, NRP2, PSMD4, PITHD1, FCRL6, TMA7, DNAJC7, XAB2, GPATCH1, SSX2IP, ENG, MILR1, MCM7, RPL22, NELFA, APOC3, PTPRF, CST6, KRT15, ATAD2, EFL1, TCF12, BMS1, H2AC11, NPR1, TIPRL, FABP5, HLA-A, CCNT1, USP34, ZNF91, OCIAD1, DDX39A, SYNJ1, MIDEAS, GPC4, SNRNP70, ZNF438, XRN1, NPM1, LRP8, YTHDC1, EPHA3, PHB1, GNB2, PMPCB, USP42, DCAF13, TUT7, CCDC22, RUVBL1, NUP88, RPS27, SRP68, LGALS1, EIF3C, GTF3C3, TXN, KRT19, PC, LUC7L3, CCT8, TOP2A, HDAC2, KRT86, MTAP, RPS12, DSTN, MSH6, SDC4, EFTUD2, LARP7, AURKB, RPS27A, RPL35A, ZNF564, HLA-DRB3, DAZAP1, SMC1A, NKTR, SRSF7, EIF3B, NUMA1, ARF4, MCM6, HK2, U2SURP, ACLY, DYNC2I1, STAT1, PSMD1, MPHOSPH10, AHSA1, SEH1L, SPTBN1, FN3KRP, ACSL4, SH3PXD2A, SAFB2, RANBP2, HNRNPR, FLRT3, H1-0, PRRC2A, MAP4K4, ITIH2, GGCT, FAT1, APP, TCEAL4, DHX15, CLTC, FTSJ3, GPC6, SET, BAZ1B, DENND1A, UBE2O, PARK7, FSCN1, GDI2, NCAPH, ZNF207, NF2, SBNO1, CAD, RGPD1, TASOR, ATP2A2, GSDMA, TMPO, ENO1, RPS14, COPB1, RB1, DDX54, IQCJ-SCHIP1, HCCS, UBR5, LYZ, ANP32B, SPRR3, USP15, SLC25A3, NAP1L1, SUMO1, SRPRB, PCDH10, CCT4, KRI1, MCAM, CACYBP, CTBP1, NCOR2, SBSN, KLK7, BRCA2, PRNP, BCLAF1, GLG1, MACF1, SFRP1, MTDH, ACTC1, TRA2B, SLC39A10, LSM12, SNRPB, KRT17, NRN1, KPRP, AFF1, CLINT1, PLEC, RIOK1, KIF23, CTSD, IRS2, HLA-DRA, CEP350, PURB, NUFIP2, NRGN, HBS1L, HBB, SCLY, LUC7L2, CD99, RARS1, SLC2A1, SPEN, UQCRC1, PRRC2C, AP3B1, ANXA1, RPL34, CDC42EP4, HUWE1, ERCC6L, PRDX1, RPL23A, AARS1, GANAB, VAPA, EIF5A, TNIK, PAPOLG, IGSF3, KRT16, RAI1, DNAH12, RPL26, UBL5, CEMIP2, DSC3, EEF1A1, PNN, HRNR, LRIG3, NOP56, TCOF1, WDR26, PPP4R3A, WDR18, RBM34, SRP9, EIF4EBP1, ECT2, ADNP, DDX20, EIF2S1, F13A1, KRT33B, SUDS3, PPIB, CKAP5, RPS9, TARDBP, BOLA2, WNT5A, PFN2, PFAS, SLC16A1, CAT, UTP14A, SFPQ, BIRC6, POLD3, MRPS17, GYS1, MYH9, NAF1, CCT6A, DDX27, DNTTIP2, DDX46, OSBPL11, GMEB2, TMSB10, TEX10, DPYSL2, AGAP1, ESYT1, FUS, SVIL, DDX24, AFF4, ATP5PO, ZC3H15, ZNF136, SREK1, PRPF3, CCDC86, RPS3, SETD2, ITM2C, IL13RA1, PRPF19, ITGB5, HSPA1A, FZD6, PCCA, WDR43, ANP32E, PRPSAP2, FLVCR1, KRT2, HLA-B, TPM3, SLAIN2, CD44, S100A14, GTF3C4, VDAC3, EXOC7, EEF2, RPS15A, MCMBP, SRRM2, EXOSC10, ERO1A, CASZ1, PCNA, STAU1, SLC1A5, DHX30, CFL1, TEX264, LGALS7, PCBP1, DENR, MAP7D1, DCAF7, LAMB1, SNRPA1, TJP1, TRIM26, PYGB, CAST, SNRNP200, TMF1, NOP58, RPL10, EIF4H, DCBLD2, PUM3, PAK2, HAL, MAP4, SYNRG, ACACA, EIF4A2, TECR, G6PD, NOP53, NFRKB, TPI1, KIF22, GPC1, NRDC, SART1, SLC25A6, POLR1F, ZNF507, ZNF598, HNRNPU, TRIP12, ARF3, ORC6, STT3A, GBF1, SGCE, ACOT9, PAF1, MFAP1, PPP6R1, PRPF6, HMGB1, BRD7, MTA2, METAP2, GAPDH, ZMYM4, SMARCA4, TRIP11, USP19, SLC39A6, FAM111B, EPHA2, FRMD4A, ZNF286A, INF2, FHL3, RPL5, LDHA, STRAP, RANGAP1, SUCLG1, H4C1, MAT2A, JHY, ARL6IP4, IFNGR1, CFAP45, CASP14, EPRS1, LYPLA2, KIF7, PPAN, ERBB3, TSTD2, EIF2B5, MYL6, CASC3, PEF1, MSH3, NETO1, RPL18, NUDT16L1, PCBP2, CDK6, CPA4, PCDH7, HSPH1, HNRNPK, H1-2, PCNT, DBN1, HSPE1, NT5E, RPS20, RPL12, KNOP1, FASN, HBEGF, RECQL, VCPIP1, KIF4A, SLC25A5, BAZ1A, SERPINB3, MAK16, MKI67, KRT75, BCAT1, PDS5A, KRT6A, COTL1, ZNF384, TGM3, NOP2, RPL13A, C8orf33, UBAP2L, RPL29, INA, SF3B3, ALDH18A1, PHF5A, ITSN1, TRIM28, HNRNPH1, GOLGA3, EXOC6, RPL27, SSRP1, KRTAP13-2, TUBB6, HSPA8, BLMH, EIF3D, RBM14, SCAMP3, FZD7, BAZ2A, CANX, RNF13, IPO5, CTNNA1, ASH1L, LSG1, TRIM56, CREBRF, FLNA, SND1, NAT10, PKN1, UTP11, PDIA6, CDCA2, S100A9, SF3B1, COPS6, H1-5, CHORDC1, SRSF1, BSG, CSN1S1, INCENP, PPFIBP1, TNRC6A, H2BC5, AMOT, CDSN, HELZ, ZNF195, TLN1, PFN1, CTTN, KLHDC4, FARSB, HDAC1, NEDD8, PTPN11, VIM, RPF2, CDON, GTF2F2, ADI1, LMNA, SYTL4, LAMTOR5, SRSF5, KRT80, ATP6V1H, NRP1, RAB5A, SRSF11, NOPCHAP1, DCLRE1A, TXNDC5, RPS3A, DDX3X, AFAP1, HNRNPC, PDCD11, NDRG1, USP5, CSN2, PPP2R2A, LEMD3, MAPK1IP1L, NES, FAM32A, CHD4, DUT, PGLS, TRAPPC12, CYFIP1, LARP1, ADCY7, CNN2, EEF1B2, ZNF687, HSPA4, MCM2, PSMA1, CHD9, BLM, AIP, TOP1, EIF2AK2, S100A11, SRRM1, PRPF8, GOLGB1, RGN, PKM, ARHGEF2, DTL, RBM39, TUBB, LANCL2, SUPT16H, DSG1, HNRNPA1, PEBP1, RBM28, CUX1, ARGLU1, AKAP11, SPICE1, NSA2, MRPS9, FN1, CWC22, RABL6, WDR70, USP10, PTCD3, GNL3, COG3, SLC26A2, AP2M1, NOLC1, DDX52, RAN, RACK1, AZGP1, RAD18, TTC1, CT45A6, ELOA, FLG, SRSF2, ESF1, ZNF766, VTN, SRPRA, HNRNPUL2, RPL19, LARP4, TUFM, RAE1, SUMO2, KRT14, ARCN1, HSPA9, CD81, GTPBP4, SERPINB8, NPM3, SEMA3C, DDX5, AHNAK, IGFBP5, CNIH4, HSD17B10, UBTF, PDCD6IP, SRSF6, NCCRP1, KRT77, RPLP0, TNRC6B, RRS1, MTHFD1, YWHAQ, SEPTIN9, CCDC59, H1-4, COL1A1, RSL1D1, RNF126, FARP1, RAB11FIP3, ARHGAP17, TUBB3, CDC5L, NSD2, HMGN2, CD99L2, THBS1, TAGLN2, EIF3A, HSP90AA1, ZNF776, SUGP2, PRPF4, ZNF281, KIF20B, ERAP1, MACO1, RPL14, UBE2D2, EIF4G1, JUP, MADD, MTPN, LTV1, TWF1, MGA, CEBPZ, INPP5F, PCNP, SEMA3B, TMEM33, SERF2, FRMPD3, COPA, VAPB, ACACB, PRDX3, CAVIN1, MTCH2, NEGR1, EEF1G, ALDOA, TNRC18, TELO2, SHROOM1, PDLIM4, HNRNPUL1, PGK1, CRKL, RPL4, FAM133B, BOP1, RRP12, PCMT1, ATP5F1A, ANKRD11, POLDIP3, HCFC1, RPS11, XPO1, TRIM25, TUBB4B, CHD8, CFDP1, PABPC1, URI1, PYHIN1, AP3D1, HNRNPM, KHDRBS1, SERPINB12, NXF1, RPL23, PRDX6, IWS1, CCAR2, ASMTL, ZNF33A, CAPZB, NCAPH2, HDLBP, NBN, SMARCA5, KRT4, MOCS2, PSIP1, FLG2, CPPED1, PRDX2, ABCF1, RPL9, IDH3G, NFIX, SULF2, FZD2, HSPD1, MAGEA4, ITGA6, RPL36A, COPG1, SNRPD3, RFC1, DNAJC11, HNRNPA2B1, NGDN, COMMD8, HBA1, ZCCHC17, PARP1, GTF3C1, CSRP2, BLTP3B, UPF1, CCDC184, CNNM2, ABR, TNFRSF19, SERBP1, GRM3, HJURP, SNRPD2, HNRNPA0, CDK13, USP16, FKBP8, ZBTB11, TXNDC12, ZNF217, PPIG, PPP2R1A, CDKN2AIP, APLP2, CTSZ, SPATA2, SPATS2L, PFKM, RBMX, SRP72, BRIX1, ZMYND8, SRSF10, ZNF770, ABCF2, SLC16A10, YWHAZ, ATE1, SUSD5, ELP3, SNAP25, CCT2, BABAM1, ACTB, DST, EBNA1BP2, HP1BP3, KIF2C, THOC3, ANKRD17, TPX2, SERPINE2, STIP1, SNRPE, RNPS1, SEC63, DDX17, RPS4X, PLEKHA5, HSP90AB1, PHF3, MRTFB, HMGA1, CDK11B, RPL7A, ZNF724, UBR4, COL19A1, HNRNPF, RPL21, FRG1, PPM1G, HIP1R, CCT5, CDH12, BUD13, TRIOBP, SF3B2, STAU2, PXN, TBL3, DDX50, SHROOM3, MMP14, NIPBL, RIOK3, VDAC2, ZFP91, BRCC3, RP9, RPL8, HELLS, TMEFF1, PES1, ZNF714, STOM, DHX9, KRT13, HNRNPA3, COASY, LDHB, PHLDB1, RPS16, COX17, EMD, KHSRP, MAGEC2, PSKH1, ADAR, HSPA5, CDC37, ELAVL1, CRNN, TOMM40, RPL24, THRAP3, NOP14, CHD7, TIRAP, KMT2A, SREK1IP1, DSP, HSP90B1, MACROH2A1, SQSTM1, ANXA2, SSR4, MINK1, SART3, EHBP1, RNF168, PCDHB5, NCOR1, CAPN7, ARPC1B, S100A8, PTMA, IL13RA2, PRKDC, WDR36, NECTIN2, CCDC137, EIF4G2, PHLDB2, LORICRIN, ZNF326, SPDL1, FGF7, NAV1, HOXD13, POLE, AHCYL1, RPS23, DYNLL1, MCCC1, CSTA, PSMD3, LAMA4, CHAF1A, RPL17, DDX39B, ASCC3, HDGF, LAMC1, MYLK4, WDR91, ACOT7, GNB1L, EPB41L2, BBX, RTF2, SMC5, BRAT1, GPR179, TRIR, TMEM132A, SNRPD1, WBP11, BRD4, CNN3, CSTB, GMPS, ACTN4, TIMP3, ZGRF1, YTHDF2, NKRF, GPATCH8, CEMIP, S100A6, NOL6, PHGDH, EIF4A1, LOC102724594, ZC3H14, TUBA3E, U2AF2, PINX1, RRBP1, RC3H1, SYNCRIP, CELF1, BRD9, DAG1, CCT7, DCD, CALML5, PCDH1, RBM10, NCAM1, TKT, BUB3, CDK16, DSG2, RAB13, WRAP73, MOXD1, PCDHB2, CAPZA1, SERPINH1, CHERP, ASAP2, RBPJ, CORO1C, RPL13, CHD2, RPL27A, RTF1, H1-3, PYGM, SON, LGALS3BP, HNRNPAB, USP7, EIF6, ITPRID2, RPS25, PLPBP, SURF6, EFNB2, PDLIM7, DDX21, PPP1R15B, GPATCH4, GLOD4, TUBAL3, CCDC15, GATAD2B, DBNL, CSPG4, SLC4A1AP, CIAPIN1, MRPS31, ZC3H18, CDH2, NSD3, SLC3A2, PIAS2, TWF2, ALYREF, WDR46, CD74, RRP1B, IFI16, CCDC14, DNMT1, MYBBP1A, IARS1, ZG16B, DEK, MMP16, GSPT1, ANKFY1, LMNB1, CBX3, IK, KRT27, RPS2, PTPN14, IFT57, PKP1, KRTAP6-1, DHX37, SRFBP1, IDH3A, RPN1, JPT2, ZNF460, MRC2, NUDC, TGM5, CTSC, DYNC1H1, PPP6R3, ATP6V1A, VIRMA, PCDHGC3, ALB, PCDHB16, ITPA, GSN, TRIP6, HNRNPL, JUNB, ZNF608, ILF3, SDC3, MARCKS, IRF2BP1, ACIN1, SUB1, CHD1, RPL11, ZNF280D, GART, KLC1, GNL2, TNRC6C, NOC3L, BCAR3, SH3GL1, ARG1, EIF3F, PABPC4, TAF15, TGM1, PA2G4, C1orf35, PCDH17, RTN4, TSR1, PHF14, RPL3, RPS6, DSC1, H3C1, NUCLEOLIN, UFC1, OTUB1, DDX31, RPL28, FLT1, ZRANB2, PLOD3, SLC7A5, PLP1, FLNC, ZNF106, MYO1B, LBR, CDH13, PRP4K, KRT9, RPL15, KRT71, ADAM17, CAND1, TUBA1C, GRSF1, GRB2, FGFRL1, TIMM50, ATAD3B, ILKAP, POP4, CPNE8, KRT10, KRT1, SRSF3, INTS2, TXNL1, ZNF629, EIF4B, PEX14, ZC3HAV1, ATP1A1, ZNF638, DMKN, ANKHD1, MATR3, UTP3, TUBA1B, GSR, G3BP1, PCM1, DDX19A, LYAR, HLCS, POP1, RPL18A, SHTN1, GTF2I, HSPB1, KRT76, NOL10, SDC2, SCN10A, KPNB1, UBXN1, KRT5, PLAT, RPL6, GNAS, CCN1, MYO6, NONO, JAM3, TNFRSF21, IGF2BP1, KRT23, HNRNPLL, TRAP1, FGD6, GLRX, UFM1, RAB21, RGMB, KRT6B, SORCS1, PCDHGA7, PODXL, NAE1, CPNE3, PHF20, SERPINB6, CSN3, IPO7, VBP1, TGFBR1, GLRX3, PCCB, DDX18, MS4A10, APOD
Column: mbio.03336-24-s0004.xlsx-SAINT-PreyGene

Paper: PMC11796423
